Paper: PMC7927147
Source: Rummagene, which extracts columns of genes from supplementary tables. Genes are given as human symbols even where the study used another organism, and not in the table's order.

Column: sb0c00315.nxml--gene
Caption: data were normalized to GAPDH using the 2–ΔCT method. Primer sequences are listed in **Table 1**  List of Primer Sequences Used for qPCR Reactions. oBMPR1B and oBMPR2 Indicate Synthetic Optogenetic TransgenesGAPDHID1ID2ID3ID4DLX3SNAI1SMAD6PTGS2HMX3JUNBBMPR1ABMPR1BBMPR2oBMPR1BoBMPR2
Genes (14): SNAI1, SMAD6, GAPDH, PTGS2, BMPR1A, ID2, ID3, JUNB, ID1, BMPR2, BMPR1B, DLX3, HMX3, ID4
